Gene lists read by software from the paper's tables and supplementary files (Rummagene). Names were converted to human gene symbols, whatever the organism studied; row order is not kept.

Genes (2149): A1BG, AARS1, AASDHPPT, ABCA1, ABCC1, ABCC3, ABCE1, ABCF1, ABHD10, ABHD14B, ABI1, ABRACL, ACAA2, ACACA, ACADM, ACADVL, ACAT1, ACAT2, ACBD3, ACLY, ACO1, ACO2, ACOT13, ACOT7, ACP1, ACP2, ACSL3, ACSL4, ACSS2, ACTA1, ACTB, ACTBL2, ACTL6A, ACTN1, ACTN4, ACTR10, ACTR1A, ACTR1B, ACTR2, ACTR3, ACVR1, ADAM10, ADAM17, ADAM9, ADAMTS1, ADAMTSL1, ADAMTSL4, ADAR, ADD1, ADH5, ADK, ADRB2, ADRM1, ADSS2, AFP, AGL, AGRN, AGT, AHCY, AHCYL1, AHNAK, AHNAK2, AHSA1, AHSG, AIDA, AIMP1, AIMP2, AIP, AK2, AKAP12, AKR1A1, AKR1B1, AKR1B10, AKR1C2, AKR1C3, AKR7A2, ALB, ALCAM, ALDH1A3, ALDH3A1, ALDH3B1, ALDH7A1, ALDH9A1, ALDOA, ALDOC, AMBP, ANAPC7, ANGPTL4, ANKFY1, ANLN, ANO6, ANP32A, ANPEP, ANTXR1, ANTXR2, ANXA1, ANXA11, ANXA2, ANXA3, ANXA4, ANXA5, ANXA6, ANXA7, AP1B1, AP1G1, AP1M1, AP2A1, AP2A2, AP2B1, AP2M1, AP3B1, AP3D1, AP3M1, APEH, APEX1, APH1A, API5, APLP2, APMAP, APOA1, APOA2, APOB, APOBEC3C, APOE, APOH, APP, APRT, AQR, ARCN1, ARF1, ARF4, ARF5, ARF6, ARFGEF2, ARHGAP1, ARHGAP17, ARHGAP18, ARHGDIA, ARHGDIB, ARIH1, ARIH2, ARL15, ARL2, ARL3, ARL6IP5, ARL8B, ARPC1B, ARPC2, ARPC3, ARPC4, ARPC5, ARRB1, ARRDC1, ARRDC3, ASH2L, ASNS, ASPH, ATG16L1, ATG3, ATG4B, ATG5, ATG7, ATIC, ATL3, ATOX1, ATP11A, ATP11C, ATP13A3, ATP1A1, ATP1B1, ATP1B3, ATP2A2, ATP2B4, ATP2C1, ATP5F1B, ATP6AP2, ATP6V0A1, ATP6V0D1, ATP6V1A, ATP6V1B2, ATP6V1C1, ATP6V1H, ATRN, ATXN10, B2M, BAG2, BAG3, BAG5, BAG6, BAIAP2, BANF1, BASP1, BCAM, BCAT1, BCCIP, BDH2, BLVRA, BLVRB, BMP1, BMPR1A, BRCC3, BRK1, BROX, BSG, BST2, BTF3L4, BTN2A1, BUB3, BYSL, BZW1, BZW2, C12orf57, C1QBP, C3, C4BPA, C7, C9, CA12, CAB39, CACNA2D1, CACYBP, CAD, CALB2, CALR, CALU, CAMK2D, CAND1, CANX, CAP1, CAP2, CAPG, CAPN1, CAPN2, CAPN5, CAPN7, CAPNS1, CAPRIN1, CAPZA1, CAPZA2, CAPZB, CARM1, CARS1, CASK, CAST, CAV1, CAV2, CBFB, CBX5, CCDC50, CCDC80, CCL20, CCN1, CCN2, CCT2, CCT3, CCT4, CCT5, CCT6A, CCT7, CCT8, CD109, CD151, CD274, CD276, CD2AP, CD40, CD44, CD46, CD47, CD55, CD58, CD59, CD63, CD70, CD74, CD81, CD82, CD9, CD99, CD99L2, CDC27, CDC37, CDC42, CDC42BPA, CDC42BPB, CDC50A, CDCA3, CDCP1, CDH2, CDK1, CDK5RAP3, CDK9, CDV3, CEACAM1, CEACAM5, CEMIP2, CEP55, CFH, CFL1, CFL2, CHAF1B, CHEK2, CHIA, CHID1, CHM, CHMP1A, CHMP1B, CHMP2A, CHMP2B, CHMP4A, CHMP4B, CHMP5, CHMP6, CHORDC1, CHP1, CHST11, CHST14, CIAO1, CIB1, CKAP4, CKAP5, CKB, CLCN7, CLDN1, CLDN11, CLDND1, CLEC11A, CLIC1, CLIC4, CLIC5, CLNS1A, CLPP, CLTA, CLTB, CLTC, CLU, CMAS, CMPK1, CNBP, CNDP2, CNN3, CNNM3, CNNM4, CNOT1, CNOT8, CNP, CNRIP1, COASY, COL12A1, COL18A1, COL1A2, COL4A1, COL4A2, COL6A1, COMT, COPA, COPB1, COPB2, COPE, COPG1, COPG2, COPS2, COPS3, COPS4, COPS6, COPS7B, COPS8, COPZ1, CORO1B, CORO1C, CORO7, COTL1, CP, CPD, CPN1, CPNE1, CPNE2, CPNE3, CPNE8, CPSF1, CPSF2, CPVL, CRIM1, CRIP2, CRK, CRKL, CRYAB, CRYZ, CS, CSDE1, CSE1L, CSK, CSNK1G3, CSNK2A1, CSNK2B, CSPG4, CSRP1, CSTB, CSTF1, CTBP1, CTBP2, CTDSP1, CTNNA1, CTNNB1, CTNND1, CTPS1, CTPS2, CTSA, CTSB, CTSD, CTSZ, CTTN, CUL1, CUL3, CUL4A, CUL4B, CUL5, CUTA, CWF19L1, CXADR, CXCL1, CXCL6, CXCR4, CYB5B, CYB5R3, CYBRD1, CYCS, CYFIP1, CYRIB, CYSTM1, CZIB, DAAM1, DAG1, DARS1, DAZAP1, DBI, DBN1, DBNL, DBR1, DCAF7, DCAF8, DCBLD2, DCK, DCPS, DCTN1, DCTN2, DCTN4, DCUN1D3, DDAH1, DDAH2, DDB1, DDR1, DDR2, DDT, DDX1, DDX17, DDX19B, DDX21, DDX23, DDX39B, DDX3X, DDX42, DDX46, DDX47, DDX5, DDX6, DECR1, DEK, DHX15, DHX16, DHX29, DHX36, DHX57, DHX9, DIAPH1, DIMT1, DIP2B, DIPK2A, DIS3, DIS3L2, DKK1, DLG1, DMD, DNAAF10, DNAJA1, DNAJA2, DNAJB1, DNAJB11, DNAJC13, DNAJC5, DNAJC7, DNAJC9, DNASE1L1, DNM1L, DNM2, DOCK1, DOCK7, DOCK9, DOT1L, DPP3, DPP4, DPP9, DPYSL2, DPYSL3, DRG1, DSG2, DSTN, DTYMK, DUSP3, DUT, DYNC1H1, DYNC1I2, DYNC1LI1, DYNC1LI2, DYNLL1, DYNLRB1, DYSF, ECE1, ECHS1, ECPAS, ECSCR, EDC3, EDF1, EEF1A1, EEF1A2, EEF1B2, EEF1D, EEF1E1, EEF1G, EEF2, EFHD2, EFNB1, EFR3A, EFTUD2, EGFR, EHD1, EHD2, EHD3, EHD4, EIF2A, EIF2B1, EIF2B3, EIF2B4, EIF2B5, EIF2S1, EIF2S2, EIF2S3, EIF3A, EIF3B, EIF3C, EIF3D, EIF3E, EIF3F, EIF3G, EIF3H, EIF3I, EIF3J, EIF3K, EIF3L, EIF3M, EIF4A1, EIF4A2, EIF4A3, EIF4B, EIF4E, EIF4G1, EIF4G2, EIF5, EIF5A, EIF5B, EIF6, ELAC2, ELAVL1, ELMO2, ELP2, EMB, EMG1, EML4, ENDOD1, ENG, ENO1, ENO2, ENO3, ENPP1, ENPP4, EPB41, EPB41L1, EPB41L2, EPCAM, EPHA2, EPHB1, EPHB2, EPHX1, EPRS1, EPS15, EPS8, EPS8L2, ERH, ERP29, ESAM, ESD, ESM1, ESYT1, ETF1, ETFA, EVA1A, EVA1B, EWSR1, EXOC1, EXOC2, EXOC4, EXOC5, EXOC6B, EXOC7, EXOSC10, EXOSC2, EXOSC3, EXOSC4, EXOSC5, EXOSC6, EXOSC7, EXOSC8, EXOSC9, EZR, F11R, F2, F2R, F3, F5, FABP5, FAHD2A, FAM120A, FAM171A1, FAM91A1, FANCI, FAP, FARP1, FARSA, FARSB, FAS, FASN, FAT1, FBLN1, FBXL18, FBXO2, FBXO22, FCGRT, FDFT1, FDPS, FEN1, FERMT1, FERMT2, FETUB, FGA, FGF20, FGFBP1, FGFBP3, FHL1, FHL2, FIS1, FKBP1A, FKBP3, FKBP4, FKBP5, FLII, FLNA, FLNB, FLNC, FLOT1, FLOT2, FMNL1, FMNL2, FMNL3, FN1, FN3K, FN3KRP, FOLR1, FRMD6, FSCN1, FSTL1, FTH1, FTO, FUBP1, FUCA2, FUS, FXR1, FYN, FZD6, G3BP1, G3BP2, G6PD, GAA, GABARAPL2, GAK, GALE, GALK1, GALNT2, GAPDH, GAPVD1, GAR1, GART, GBA1, GBE1, GBP2, GCA, GCLC, GCLM, GCSH, GDA, GDF15, GDI1, GDI2, GEMIN5, GET3, GET4, GFM1, GFPT1, GFUS, GGCT, GGT1, GIPC1, GJA1, GJC1, GLA, GLB1, GLG1, GLIPR1, GLIPR2, GLMN, GLO1, GLOD4, GLRX, GLRX3, GLTP, GMDS, GMPPA, GMPPB, GMPR2, GMPS, GNA11, GNA13, GNA15, GNAI1, GNAI2, GNAI3, GNAQ, GNAS, GNB1, GNB2, GNB4, GNE, GNG10, GNG12, GNG2, GNG5, GNL1, GNPDA1, GNPNAT1, GOLGA7, GOLIM4, GOLM1, GOLPH3, GORASP2, GOT1, GOT2, GPC1, GPI, GPN3, GPRC5A, GPRC5B, GPRC5C, GPRIN1, GPS1, GRB2, GRHPR, GRN, GRWD1, GSK3A, GSK3B, GSN, GSPT1, GSR, GSS, GSTO1, GSTP1, GULP1, GYG1, GYS1, H1-0, H1-5, H2AC20, H2AX, H2BC18, H2BC21, HARS1, HAT1, HBS1L, HDAC1, HDAC2, HDAC3, HDGF, HEBP1, HECTD1, HEG1, HERC4, HEXA, HEXB, HGF, HGS, HINT1, HINT3, HK2, HLA-A, HLA-B, HLA-C, HLA-DMB, HLA-DPA1, HLA-DPB1, HLA-DQB1, HLA-DRA, HMGA1, HMGA2, HMGB1, HMGB2, HMGB3, HMGCS1, HNRNPA1, HNRNPA2B1, HNRNPA3, HNRNPAB, HNRNPC, HNRNPD, HNRNPF, HNRNPH1, HNRNPH3, HNRNPK, HNRNPL, HNRNPM, HNRNPR, HNRNPU, HNRNPUL1, HNRNPUL2, HPCAL1, HPRT1, HRAS, HRH1, HS6ST2, HSD17B12, HSP90AA1, HSP90AB1, HSP90B1, HSPA2, HSPA4, HSPA4L, HSPA5, HSPA8, HSPA9, HSPB1, HSPD1, HSPE1, HSPG2, HSPH1, HTATIP2, HUWE1, HYCC1, HYOU1, IARS1, IARS2, ICAM1, IDE, IDH1, IDI1, IFITM3, IFNGR1, IGF1R, IGF2BP1, IGF2BP2, IGF2BP3, IGF2R, IGFBP2, IGFBP4, IGSF10, IGSF3, IGSF8, IL13RA2, IL6ST, ILF2, ILF3, ILK, IMPA1, IMPDH2, INF2, INHBA, INHBE, INTS3, IPO11, IPO4, IPO5, IPO7, IPO8, IQGAP1, IQGAP3, ISG15, ISOC1, IST1, ISYNA1, ITCH, ITGA1, ITGA2, ITGA3, ITGA5, ITGA6, ITGAV, ITGB1, ITGB3, ITGB4, ITGB5, ITIH1, ITIH4, ITM2B, ITM2C, ITPA, JAK1, JAM3, JUP, KARS1, KATNB1, KDM1A, KHDRBS1, KHSRP, KIAA0319L, KIDINS220, KIF23, KIF2A, KIF5B, KLC1, KLC2, KNG1, KNTC1, KPNA2, KPNA4, KPNB1, KRAS, KRT1, KRT18, KRT19, KRT2, KRT8, KRT85, KRT9, KTN1, KYNU, L3HYPDH, LAMA5, LAMB1, LAMB2, LAMB3, LAMC1, LAMC2, LAMP1, LAMP2, LAMTOR1, LAMTOR3, LAMTOR5, LANCL1, LANCL2, LAP3, LARS1, LASP1, LCN2, LDHA, LDHB, LDLR, LGALS1, LGALS3, LGALS3BP, LGALS8, LHFPL2, LIMA1, LIMS1, LIN28A, LIN28B, LIN7C, LIPG, LLGL1, LMAN1, LMAN2, LMNA, LMNB1, LMNB2, LNPEP, LOXL2, LOXL4, LPP, LRBA, LRP10, LRPPRC, LRRC1, LRRC40, LRRC47, LRRC57, LRRC59, LRRC8A, LRWD1, LSM2, LSR, LTA4H, LTBP1, LTBP3, LTBP4, LTBR, LUC7L3, LUM, LY6E, LYPLA1, LYPLA2, M6PR, MAB21L1, MACF1, MACROH2A1, MAGED2, MAGOH, MAP1B, MAP1S, MAP2K1, MAP2K2, MAP2K6, MAP4, MAP4K4, MAPK1, MAPKAPK3, MAPRE1, MARCKS, MARCKSL1, MARK2, MAT2A, MAT2B, MATR3, MBLAC2, MBTPS1, MCAM, MCM2, MCM3, MCM4, MCM5, MCM6, MCM7, MCMBP, MCTS1, MDH1, MDH2, MDK, ME2, MED23, MET, METAP1, METAP2, METTL1, MFAP2, MGLL, MGRN1, MGST1, MIF, MINK1, MIPEP, MITD1, MLEC, MME, MMP11, MMP14, MMRN1, MMS19, MOB1B, MOB4, MOV10, MPG, MPST, MPZL1, MRTO4, MSN, MT2A, MTA1, MTA2, MTA3, MTHFD1, MTHFR, MTREX, MUC1, MUC4, MUC5AC, MUC5B, MVD, MVP, MX1, MYADM, MYG1, MYH10, MYH14, MYH9, MYL6, MYO10, MYO1C, MYO1D, MYO1E, MYO6, MYOF, NAA10, NAA15, NAA50, NACA, NAE1, NAGK, NAMPT, NANS, NAP1L1, NAP1L4, NAPA, NAPG, NARS1, NASP, NCAM1, NCAM2, NCBP1, NCEH1, NCKAP1, NCS1, NCSTN, NDFIP2, NDRG1, NDRG3, NDUFAF7, NEDD4, NEDD4L, NEDD8, NEK9, NEMF, NES, NF1, NFKB2, NHERF1, NHERF2, NIBAN1, NIBAN2, NID1, NID2, NIT1, NIT2, NLN, NMD3, NME1, NMT1, NOL3, NONO, NOP2, NOP56, NOP58, NOTCH1, NOTCH2, NPC1, NPEPPS, NPLOC4, NPM1, NPTN, NQO1, NRBP1, NRP1, NRP2, NSF, NSFL1C, NSUN2, NT5C, NT5E, NTN1, NTS, NTSR1, NUCKS1, NUCLEOLIN, NUDC, NUDCD1, NUDT16L1, NUDT21, NUDT5, NUMB, NUP37, NUP43, NUP54, NUP62, NUP85, NUP93, NUTF2, NXN, OAF, OAS1, OAT, OCLN, OGA, OGFR, OGT, OLA1, OPA1, ORM1, OSBP, OSMR, OSTF1, OTUB1, OXCT1, OXSR1, P4HB, PA2G4, PABPC1, PABPC4, PACSIN2, PACSIN3, PAFAH1B1, PAICS, PAIP1, PAK2, PANK4, PAPOLA, PAPSS1, PAPSS2, PARK7, PARP1, PARP4, PARVA, PCBP1, PCBP2, PCDH1, PCDHA5, PCMT1, PCNA, PCNP, PCOLCE, PCOLCE2, PCYT2, PDAP1, PDCD10, PDCD1LG2, PDCD5, PDCD6, PDCD6IP, PDCL3, PDE12, PDE8A, PDGFC, PDGFRL, PDHA1, PDIA3, PDIA4, PDIA6, PDLIM1, PDLIM5, PDS5A, PDS5B, PDXK, PEA15, PEBP1, PEF1, PFAS, PFDN1, PFDN2, PFDN4, PFDN5, PFDN6, PFKL, PFKM, PFKP, PFN1, PFN2, PGD, PGK1, PGLS, PGM1, PGM2, PGRMC1, PHB1, PHF5A, PHGDH, PHLDA1, PHLDA3, PHPT1, PI4K2A, PI4KA, PICALM, PIEZO1, PIK3C2A, PIK3C3, PIK3R4, PIP5K1A, PITPNB, PKM, PKP2, PKP3, PLA2G3, PLAA, PLAT, PLAU, PLAUR, PLCB3, PLCD3, PLCG1, PLD1, PLD3, PLEC, PLEKHA5, PLEKHB2, PLEKHO2, PLG, PLIN3, PLOD1, PLOD2, PLP2, PLRG1, PLS3, PLSCR3, PLTP, PLXNA1, PLXNA2, PLXNB2, PM20D2, PMM2, PMPCA, PMPCB, PNP, PNPO, PODXL, POLD1, POLR1A, POLR1B, POLR1C, POLR2A, POLR2B, POLR2C, POLR2H, POLR2J, POP1, POP4, POR, POTEJ, PPA1, PPA2, PPAT, PPFIBP1, PPIA, PPIB, PPID, PPM1F, PPM1G, PPME1, PPP1CA, PPP1CB, PPP1CC, PPP1R18, PPP1R7, PPP2CA, PPP2R1A, PPP2R1B, PPP2R2A, PPP2R5D, PPP2R5E, PPP3CA, PPP3R1, PPP4C, PPP5C, PPP6C, PPP6R3, PPT1, PRDX1, PRDX2, PRDX3, PRDX4, PRDX5, PRDX6, PREP, PRIM1, PRIM2, PRKAA1, PRKACA, PRKAG1, PRKAR1A, PRKAR2A, PRKAR2B, PRKCA, PRKCD, PRKCSH, PRKDC, PRMT5, PRPF19, PRPF4, PRPF8, PRPS1, PRPS2, PRPSAP1, PRPSAP2, PRSS16, PRSS23, PRXL2A, PSAP, PSAT1, PSEN1, PSMA1, PSMA2, PSMA3, PSMA4, PSMA5, PSMA6, PSMA7, PSMB1, PSMB2, PSMB3, PSMB4, PSMB5, PSMB6, PSMB7, PSMB8, PSMC1, PSMC2, PSMC3, PSMC4, PSMC5, PSMC6, PSMD1, PSMD10, PSMD11, PSMD12, PSMD13, PSMD14, PSMD2, PSMD3, PSMD4, PSMD5, PSMD6, PSMD7, PSMD8, PSMD9, PSME1, PSME2, PSME3, PSME4, PSMG2, PSPC1, PTBP1, PTER, PTGES3, PTGFRN, PTGR1, PTK2, PTK7, PTP4A2, PTPN1, PTPN11, PTPN2, PTPN23, PTPRE, PTPRF, PTPRJ, PTPRK, PTPRM, PTRH2, PTTG1IP, PTX3, PUF60, PUS3, PUS7, PVR, PWP1, PXDN, PXN, PYGB, PYGL, PYROXD1, QDPR, QPRT, QTRT1, RAB10, RAB11B, RAB12, RAB13, RAB14, RAB18, RAB1A, RAB1B, RAB21, RAB22A, RAB23, RAB2A, RAB31, RAB32, RAB34, RAB35, RAB3A, RAB3B, RAB4A, RAB5A, RAB5B, RAB5C, RAB6A, RAB7A, RAB8A, RAB8B, RABGAP1, RABGGTA, RABGGTB, RAC1, RAC2, RACGAP1, RAD23B, RAE1, RAI14, RALA, RALB, RAN, RANBP1, RANGAP1, RAP1A, RAP1B, RAP1GDS1, RAP2A, RAP2B, RAP2C, RARRES1, RARS1, RASA3, RB1CC1, RBBP4, RBBP7, RBM39, RBMX, RBP1, RCC1, RCC2, RCL1, RDX, RECQL, RELL1, RFTN1, RGS19, RGS20, RHBDF2, RHEB, RHOA, RHOB, RHOC, RHOF, RHOG, RIC8A, RNASEH2B, RNF149, RNF213, RNH1, RNMT, RNPEP, RNPS1, RO60, ROCK1, ROCK2, ROR1, RP2, RPA1, RPA2, RPA3, RPL10, RPL10A, RPL11, RPL12, RPL13, RPL13A, RPL14, RPL15, RPL17, RPL18, RPL18A, RPL19, RPL21, RPL22, RPL23, RPL23A, RPL24, RPL26, RPL27, RPL27A, RPL28, RPL3, RPL30, RPL31, RPL32, RPL34, RPL35, RPL36, RPL37A, RPL38, RPL4, RPL5, RPL6, RPL7, RPL7A, RPL8, RPL9, RPLP0, RPLP1, RPLP2, RPN1, RPN2, RPP30, RPP38, RPRD1B, RPS10, RPS11, RPS12, RPS13, RPS14, RPS15A, RPS16, RPS18, RPS19, RPS2, RPS20, RPS21, RPS23, RPS24, RPS25, RPS27A, RPS28, RPS3, RPS3A, RPS4X, RPS5, RPS6, RPS7, RPS8, RPS9, RPSA, RRAD, RRAS, RRAS2, RRM1, RRP9, RSL1D1, RSPRY1, RTN3, RTN4, RUVBL1, RUVBL2, S100A10, S100A11, S100A13, S100A14, S100A16, S100A4, S100A6, S100P, S1PR1, SAE1, SAR1A, SAR1B, SBDS, SCAMP1, SCAMP2, SCAMP3, SCAMP4, SCARB1, SCARB2, SCARF1, SCFD1, SCLY, SCRIB, SCRN1, SCYL1, SDC1, SDC4, SDCBP, SDCBP2, SDF4, SDHA, SEC13, SEC14L1, SEC22B, SEC23A, SEC23IP, SEC24C, SEC24D, SEC31A, SEH1L, SEMA3A, SEMA3C, SEMA7A, SEPTIN10, SEPTIN11, SEPTIN6, SEPTIN7, SEPTIN8, SEPTIN9, SERBP1, SERINC1, SERINC3, SERINC5, SERPINA1, SERPINA7, SERPINB1, SERPINB6, SERPINB9, SERPINC1, SERPINE1, SERPINE2, SERPINF1, SERPINF2, SERPING1, SERPINH1, SET, SETD3, SF3A1, SF3A2, SF3A3, SF3B1, SF3B2, SF3B3, SF3B4, SF3B5, SFN, SFPQ, SFRP1, SGTA, SH2D2A, SH3BGRL, SH3BGRL3, SH3BP4, SH3GL1, SH3KBP1, SHC1, SHISA2, SHMT1, SHMT2, SHPK, SIGLEC15, SIL1, SKIC8, SKP1, SLC12A2, SLC12A4, SLC12A7, SLC16A1, SLC16A3, SLC19A1, SLC1A3, SLC1A4, SLC1A5, SLC20A1, SLC20A2, SLC23A2, SLC26A2, SLC29A1, SLC2A1, SLC2A13, SLC2A3, SLC30A1, SLC34A2, SLC35F2, SLC38A1, SLC38A2, SLC39A10, SLC39A14, SLC39A6, SLC3A2, SLC43A3, SLC44A1, SLC44A2, SLC4A2, SLC4A7, SLC52A2, SLC5A3, SLC5A6, SLC6A15, SLC6A6, SLC6A8, SLC7A1, SLC7A11, SLC7A5, SLCO3A1, SLCO4A1, SLIT2, SLK, SMAD2, SMARCA5, SMC2, SMC3, SMC4, SMCHD1, SMPDL3B, SMS, SMU1, SMURF2, SNAP23, SNAP29, SNCA, SNCG, SND1, SNRNP200, SNRNP40, SNRNP70, SNRPA1, SNRPB, SNRPB2, SNRPD1, SNRPD2, SNRPD3, SNRPE, SNTB1, SNTB2, SNX1, SNX17, SNX2, SNX27, SNX3, SNX5, SNX6, SNX8, SNX9, SOD1, SORD, SPAG9, SPARC, SPINT2, SPRY2, SPRY4, SPTAN1, SPTBN1, SQSTM1, SRC, SRGAP1, SRGN, SRI, SRM, SRP14, SRP54, SRP68, SRP72, SRPK1, SRPRB, SRPX, SRPX2, SRRT, SRSF1, SRSF2, SRSF5, SSB, SSBP1, SSR4, SSRP1, ST13, ST3GAL1, STAM, STAM2, STAMBP, STARD4, STAT1, STC1, STEAP3, STIP1, STK10, STK24, STMN1, STOM, STRAP, STRN, STRN3, STUB1, STX12, STX2, STX3, STX4, STX6, STX7, STXBP1, STXBP2, STXBP3, SUB1, SUGT1, SUMO4, SUPT16H, SUPT5H, SUPT6H, SVIP, SYMPK, SYNCRIP, SYPL1, TACSTD2, TAGLN2, TALDO1, TAOK1, TAOK3, TARS1, TATDN1, TBC1D10A, TBC1D10B, TBCA, TBCB, TBCD, TBCE, TBL3, TCEA1, TCIRG1, TCP1, TDP2, TENM3, TES, TF, TFG, TFPI, TFPI2, TFRC, TGFBI, TGFBR2, TGM2, THBD, THBS1, THBS4, THOC1, THOC2, THOC3, THOC5, THOC6, THOC7, THOP1, THYN1, TIMM13, TIMP1, TIMP2, TIMP3, TINAGL1, TJP1, TJP2, TKT, TLE3, TLN1, TLN2, TM4SF18, TM9SF2, TM9SF3, TM9SF4, TMBIM1, TMC6, TMED10, TMED9, TMEM106B, TMEM165, TMEM237, TMEM33, TMEM51, TMEM59, TMEM87A, TMOD3, TMPO, TMX1, TNC, TNFAIP2, TNFRSF10A, TNFRSF10B, TNFRSF10D, TNFRSF11B, TNFRSF21, TNFRSF6B, TNIP1, TNPO1, TNPO3, TNS3, TOLLIP, TOM1, TOM1L1, TOMM34, TOP1, TOR1B, TOR3A, TPBG, TPCN1, TPD52, TPD52L2, TPI1, TPM1, TPM3, TPP2, TPT1, TRAF2, TRAP1, TRAPPC8, TRIM25, TRIM28, TRIM32, TRIP13, TRMT1, TRMT112, TRMT5, TRMT6, TRNT1, TRPV2, TSG101, TSKU, TSLIG3A, TSLIG3B, TSN, TSPAN1, TSPAN14, TSPAN15, TSPAN4, TSPAN5, TSPAN6, TSPAN9, TST, TTC1, TTC38, TTC7A, TTLL12, TTYH3, TUBA1A, TUBA1C, TUBA4A, TUBB, TUBB2B, TUBB3, TUBB4A, TUBB4B, TUBB6, TUBG1, TUBGCP2, TUFM, TWF1, TWF2, TXN, TXNDC16, TXNDC17, TXNDC5, TXNL1, TXNRD1, TYMS, U2AF2, UAP1, UBA1, UBA2, UBA3, UBA6, UBE2I, UBE2K, UBE2L3, UBE2M, UBE2N, UBE2O, UBE2Z, UBE4B, UBL3, UBQLN2, UBR4, UBTD1, UCHL1, UCHL3, UCHL5, UEVLD, UFL1, UFM1, UGDH, UGP2, ULBP3, UMPS, UNC119B, UNC13D, UNC45A, UPF1, UPF2, UPP1, UROD, USO1, USP10, USP13, USP14, USP15, USP24, USP39, USP5, USP7, USP8, USP9X, UTP15, UTRN, UXS1, UXT, VAC14, VAMP3, VAMP5, VAMP8, VANGL1, VAPA, VASP, VAT1, VBP1, VCL, VCP, VDAC1, VDAC2, VIM, VMO1, VPS13C, VPS18, VPS25, VPS26A, VPS28, VPS29, VPS33A, VPS35, VPS36, VPS37B, VPS37C, VPS4A, VPS4B, VTA1, WARS1, WBP2, WDFY1, WDR1, WDR11, WDR12, WDR33, WDR4, WDR48, WDR77, WDR82, WNT5B, WRAP53, XPNPEP1, XPO1, XPO4, XPO5, XPO7, XPOT, XRCC5, XRCC6, XRN2, YARS1, YBX1, YES1, YKT6, YRDC, YWHAB, YWHAE, YWHAG, YWHAH, YWHAQ, YWHAZ, ZC3HAV1, ZC3HAV1L, ZDHHC20, ZDHHC5
Column: ADVS-12-e06307-s003.xlsx-Sheet1-Gene_Symbol

Genes (688): AARS1, ABHD10, ABI1, ABRACL, ACAA2, ACAD9, ACADS, ACAT2, ACIN1, ACO2, ACP3, ACTBL2, ACTN3, ACTN4, ACTR3, ADPGK, AFG3L2, AGPS, AHNAK, AHSA1, AIF1, AIFM1, AIMP1, AIP, AK2, AKAP8L, AKR1A1, ALCAM, ALDH1L2, ALDH2, AMPD2, ANP32B, ANP32E, ANPEP, ANXA4, ANXA6, AP2A1, AP2A2, AP2M1, AP3B1, APEH, APEX1, APOOL, ARFIP1, ARHGAP1, ARHGAP17, ARHGAP18, ARHGEF1, ARHGEF7, ARL8A, ARPC1A, ARRB1, ASAH1, ASPH, ATAD3A, ATG3, ATG7, ATP13A1, ATP1B3, ATP5F1B, ATP5PO, ATP6V0A1, ATP6V0D1, ATP6V1A, ATP6V1B2, ATP6V1C1, ATP6V1D, ATP6V1E1, ATP6V1G1, B2M, BASP1, BAZ1A, BAZ1B, BCAP29, BCL2L13, BCLAF1, BLMH, BLVRA, BLVRB, BRIX1, BSG, BTK, BUB3, BZW2, C1QBP, C5AR1, CA2, CADM1, CALR, CAMK2D, CANX, CAPG, CAPN1, CAPN2, CAPRIN1, CAPZA2, CAPZB, CARHSP1, CAST, CAT, CBR1, CBX1, CCAR1, CCDC88A, CCT2, CD14, CD163, CD38, CD81, CDC5L, CDK1, CELF1, CES1, CHCHD2, CHD4, CHI3L1, CHMP4A, CHMP4B, CIRBP, CKAP4, CKB, CLIC4, CLINT1, CLPB, CLPP, CLPX, CNBP, COA7, COPB1, COPE, COPS2, CORO1A, CORO7, COX5B, CPM, CPNE3, CPSF6, CPSF7, CRIP1, CSNK2A2, CTAGE9, CTNND1, CTSA, CTSB, CTSC, CTSD, CTSH, CTSL, CTSS, CUL5, CYB5B, CYB5R3, CYC1, CYRIB, DAP3, DBT, DCK, DCTN1, DDX21, DDX27, DDX39A, DDX42, DEGS1, DGLUCY, DHRS4, DHX15, DIAPH1, DKC1, DLAT, DMXL2, DNAJA1, DNAJA3, DNAJC10, DNAJC3, DNAJC5, DNAJC7, DNM1L, DNM2, DNTTIP2, DOCK8, DPM1, DRG1, DYNC1I2, ECH1, ECPAS, EEF1D, EEF2, EHD4, EI24, EIF1, EIF2A, EIF2S3, EIF3B, EIF3E, EIF3G, EIF3I, EIF3J, EIF3L, EIF4E, EIF4G1, ELOB, ENOPH1, EPB41L2, EPHX1, EPN1, EPRS1, EPS15, ERAP1, ERMP1, ESD, ESYT1, ETFB, ETHE1, EVL, EXOSC10, FAH, FAM120A, FAM3C, FARSA, FARSB, FASN, FBP1, FBP2, FCER1G, FEN1, FERMT3, FHL1, FIS1, FKBP15, FKBP2, FKBP3, FKBP5, FMC1-LUC7L2, FMNL1, FN1, FN3KRP, FNTA, FSCN1, FUBP3, G3BP2, GAR1, GBA1, GBP1, GCLC, GCLM, GDI1, GET3, GFPT1, GGH, GK, GLA, GLB1, GLG1, GLIPR2, GLOD4, GLRX3, GLS, GLYR1, GMPS, GNS, GOT2, GPX4, GRHPR, GRPEL1, GSPT1, GSTM1, GSTM3, GSTP1, GTF2F2, GTF2I, GTPBP4, GUSB, HAGH, HCFC1, HDAC1, HDGF, HDGFL2, HDLBP, HEXB, HIBADH, HIBCH, HK2, HLA-B, HMBS, HMGB3, HMGCS1, HNRNPA0, HNRNPA1, HNRNPA3, HNRNPDL, HNRNPUL1, HNRNPUL2, HP1BP3, HSD17B11, HSD17B12, HSD17B4, HTATIP2, HUWE1, IARS2, IDH1, IFI35, IGF2BP2, IL4I1, IPO4, IPO9, IQGAP2, ITGAX, ITGB2, ITPA, IVD, KCNAB2, KCTD12, KHDRBS1, KPNB1, KRI1, KRT1, KRT2, KYNU, LAIR1, LAMP1, LAMP2, LAP3, LARP1, LARS1, LETM1, LIMA1, LIPA, LMAN2L, LMNB2, LPXN, LRPAP1, LRRFIP1, LY75, MAGOH, MAK16, MAT2A, MBNL1, MCCC2, MCM2, MCM4, MCM5, MCM6, MDH1, ME1, ME2, MECP2, METTL13, MICAL1, MKI67, MNDA, MOB1B, MPP1, MRPL16, MRPL39, MRPL50, MRPL9, MTA2, MTHFD1, MYBBP1A, MYL6, MYO1F, MYO6, MYO9B, NAA15, NAGA, NAGK, NANS, NAPA, NARS1, NASP, NAT10, NAXE, NCBP1, NCF4, NCKAP1L, NDUFA5, NDUFAB1, NEDD8, NEMF, NENF, NIBAN1, NIPSNAP1, NMI, NONO, NOP2, NOP58, NPC2, NPL, NQO1, NRAS, NT5DC2, NUCB2, NUCLEOLIN, NUDC, NUDCD1, NUDT5, NUMA1, NUP155, NUP205, NUP210, OCIAD1, OGFR, OGT, OSBPL8, OXSR1, P2RX4, PABPC4, PAFAH1B1, PAFAH1B2, PAICS, PBXIP1, PCMT1, PCNA, PCNP, PCYOX1, PDAP1, PDCD11, PDHA1, PDIA6, PDXK, PEBP1, PECAM1, PEPD, PES1, PEX14, PFDN1, PFDN2, PFDN5, PFKP, PGD, PGK1, PGK2, PGLS, PGM2, PHB2, PHF5A, PHGDH, PHPT1, PLCB2, PLEKHO2, PLGRKT, PLIN2, PLPBP, PLS3, PLXNB2, PNN, POTEF, POTEJ, PPA2, PPCS, PPIE, PPP1R7, PPP2R2A, PPP3R1, PPP4R2, PPP5C, PPT1, PRCP, PRDX6, PREP, PRKAR1A, PRKCD, PRPF3, PRPF40A, PRPF6, PRPF8, PSAP, PSAT1, PSIP1, PSMA3, PSMA5, PSMB2, PSMB7, PSMC1, PSMC5, PSMD11, PSMD13, PSMD7, PSMD8, PTGR1, PTMA, PTPA, PTPN1, PTPRE, PTRH2, PUM3, PYCARD, QPRT, RAB11A, RAB14, RAB1B, RAB21, RAB31, RAB32, RAB35, RAB3GAP2, RAB5C, RAB6A, RAD23A, RAE1, RALB, RANBP1, RANGAP1, RBBP7, RBM14, RBM17, RBM28, RBM4B, RBM8A, RCC2, RCN1, RDX, RMDN1, RNH1, RO60, RP2, RPA1, RPL10, RPL3, RPL35, RPL7L1, RPS17, RPS2, RPS6KA1, RPS6KA3, RRBP1, RRP12, RRP1B, RSL1D1, RSU1, RTCA, RTCB, RUVBL2, S100A12, S100A4, S100A8, S100A9, SACM1L, SAFB, SAMM50, SARNP, SCFD1, SCPEP1, SDCBP, SDF2L1, SDHAF4, SEC24D, SEC31A, SEC61G, SEC63, SEPTIN11, SF1, SF3A1, SF3B1, SGPL1, SGTA, SGTB, SH3BGRL, SH3BP1, SH3GLB1, SLC25A24, SLC25A6, SLC2A5, SLC3A2, SLK, SMAP2, SMARCA5, SMARCC1, SMC1A, SMNDC1, SND1, SNRPA1, SNRPD1, SNX1, SNX3, SNX5, SNX6, SON, SORD, SRI, SRP54, SRP72, SRP9, SRRM2, SRRT, SSRP1, ST13, STAT3, STK10, STRAP, STT3A, STT3B, STXBP3, SUCLA2, SULT1A1, SUN2, SUPT5H, SYK, SYMPK, SYNCRIP, TALDO1, TAOK3, TARS1, TBCE, TBL1XR1, TBL2, TCEA1, TCERG1, TCOF1, TFAM, TGOLN2, THOP1, THRAP3, THUMPD1, TIMM10, TIMM13, TIMM44, TIPRL, TMCO1, TMED5, TMED7, TMEM87B, TMX3, TNPO1, TNPO3, TNS3, TOMM70, TOP1, TOP2A, TOR1AIP1, TPM1, TPP2, TRAP1, TSNAX, TUBA4A, TUBB3, TWF2, TXNDC12, TXNDC17, TXNDC5, TXNL1, TYMP, U2AF2, UAP1L1, UBA2, UBA6, UBAP2L, UBE2I, UBE2L3, UBE2M, UFD1, UGDH, UGP2, UQCRB, UQCRC2, UQCRFS1, USP14, USP39, USP7, UTP15, UTP23, UTP4, VAC14, VARS1, VAV1, VPS26A, VPS29, VPS35, VPS4B, VRK1, WARS1, WASHC2C, WDFY1, WDR12, WDR3, WDR43, WDR5, WDR75, XRN2, YBX1, YTHDF2, YWHAH, YWHAQ, ZC3H18, ZC3HAV1, ZNF512, ZRANB2, ZYX
Column: ADVS-12-e06307-s002.xlsx-Sheet1-Gene_Symbol_short

Paper: PMC12622447
